Gene lists read by software from the paper's tables and supplementary files (Rummagene). Names were converted to human gene symbols, whatever the organism studied; row order is not kept.

Genes (1769): APOM, VWA5A, DHRS2, SCML1, PYGM, ZNF619, NPFFR2, SERPINB2, SLC1A6, SNX19, OTOGL, GK2, NUDT22, PDZD8, CACHD1, TMA7, SLC45A4, NT5C2, HBG2, PROB1, USH1C, GLB1L3, NHEJ1, HOXC11, ZDHHC1, TSNARE1, IL2RG, ITGA5, DHRS7B, SPATA16, CDH9, CFAP77, SMC4, SIRPD, MCEMP1, ZNF214, MYOM3, PUM3, MFRP, PHLDB1, TAC3, CLIP2, EFCAB6, OR13F1, ABCC2, AGRN, SLC35G1, CARD6, IPO13, HTRA2, ABCA13, ENAM, AGAP3, PPFIBP2, ESR2, DNAH17, EPB41L3, TXNL4A, KRTAP22-2, EMC10, PAX3, PPFIA3, HPS1, PPP2R3A, SLC25A34, ZBTB24, GP6, CST11, KCNIP1, TOP6BL, OBI1, MED7, DPH2, PCDHGA3, KLHL28, SLC47A2, PCDHGA10, OR52N1, OR2Y1, OR14K1, GAA, RIF1, GPNMB, EXOSC3, C1QC, KCNV2, C1S, TAS2R7, TICRR, MFSD1, CST7, RETNLB, STARD8, DVL2, KEAP1, ARCN1, DBP, DYM, TAPBPL, IL27RA, PNPLA7, APC2, ZFP41, ESCO2, OR10K2, CFAP300, HCRT, ISG15, DIXDC1, UGGT2, MYO9B, HIVEP2, DQX1, PDCD7, PCDHGA9, ZNF551, GPRIN1, DPPA2, HTATSF1, JMJD7-PLA2G4B, PHETA1, CTNND1, PALB2, CLSTN1, CCDC87, CDC42BPG, GPR153, EFCC1, ITGA8, SERPINA10, MAPK7, SLC46A1, HIP1R, MUS81, CRPPA, STARD9, MOGAT3, NT5C1B-RDH14, LENG1, GAS2L3, ANKRD13B, CA9, PCDHGC3, DUOX2, CPSF1, ABI3BP, KCNK4, C11orf71, LPCAT3, NOTO, NAV1, TCTN2, BOD1L1, KATNB1, KAT6A, CLSPN, DDX25, STXBP3, C1orf116, ZSWIM8, OR51I2, KRTAP6-3, HMCN1, CNGA3, PIK3C2B, NAALADL1, RNF213, LCE3A, DCUN1D2, PINK1, CRTAP, DLAT, B4GALNT1, SMIM43, C1orf167, RBM14-RBM4, NME4, OR2W3, CFAP68, SCGB1D2, IL16, NDUFA11, SHPRH, CAMSAP2, ZBTB38, GPR62, AVPR2, LAMB4, AKAP9, TARBP1, L1CAM, DNAH2, BTBD17, SLC26A11, C3orf49, WDFY4, ALKBH6, SIGLEC15, NR3C2, NLRP1, PI4K2A, ZNF177, LAMB2, CRYZL1, EMILIN2, EPS8L2, ZNF451, RPS6KA2, STX3, GDF2, DMAC2L, MPDZ, ATAD5, XKR8, ITPR1, ARNT, KLHL3, SCARB2, TBXT, ITGA9, SLC15A5, OR52E1, GPR50, CELA1, HEMK1, MRTFA, NHERF4, UMOD, MED26, SLC75A1, PEAK3, LRRC3, FBLN1, RIN2, JDP2, CATSPERE, BRF2, UBQLN3, RP1, TBC1D8B, CAPN10, TSPYL6, ARF5, CAPN5, TOGARAM1, CEP192, BTNL8, UNC13D, IL3, MAP4K1, NES, TIPE3, CRTAC1, FAM47A, PLEKHN1, CORIN, BEST2, SMPDL3B, LAMA1, TMCO5A, DOCK10, KIF13B, TMEM82, LRP4, THYN1, ZNRF1, TACC1, CFAP61, VXN, CD180, ADAMTS17, ANKK1, CORO7, FUT5, ARHGAP45, PCDH15, TSPAN16, HIVEP3, EDF1, SLC2A5, CFAP20DC, GABRE, SIRAL1, STK10, ZNF407, DOCK2, TTC29, TREH, RAET1E, ST3GAL6, KRTAP17-1, DZIP1, ZNF106, OPLAH, GPR4, IL17RC, ZNF215, CCER1, SLC6A9, GJD3, IGSF21, CFAP91, ZNF766, RCE1, OBSL1, RNF148, ANKS1A, ARRDC5, POGZ, RANBP3, DPP10, EPB41L4A, TRIM67, EIF2B5, OR2A5, HAUS3, TMEM278, ATP1A3, VMA12, GLB1, ENPP4, PALM3, AKT2, ITSN2, EMG1, PREB, TGFB1, ARHGAP40, CEP19, ZFPM2, AP3D1, TCIRG1, ASXL3, DEFB118, STK11IP, QTGAL, NIPBL, RABL6, SSH2, SLC7A7, AHNAK, GLI2, SUN3, KLHDC2, CNPPD1, NUP210, TRAPPC3L, TNIP3, LRRC56, BRCA2, ERCC6, ADAM32, TFF2, CC2D1A, ANK1, GGN, ACCSL, PAPPA2, CALML4, PRR4, MPRIP, TMEM8B, UGT1A8, C16orf96, SYT3, SACS, IQGAP3, CORO6, CAPS, C1QTNF5, CD27, COPS4, RNF222, TRPM4, PGPEP1L, CX3CR1, LAMB1, PRAME, RNPEP, ALG9, ZNF154, PARP15, CTRL, CHD6, KRT34, URB1, DRC7, CAPN15, MAGEB18, DNHD1, ABCB9, TSPEAR, CARD14, VPS35L, MPP3, HOGA1, DMP1, ZNF385B, MCUR1, MEIS1, CASKIN1, SIRAL2, RBL1, MKRN2, MBD6, CCDC57, ALG3, CTSF, PROK1, DSCAM, YIPF2, ZNF644, KLF8, TLK2, GCKR, SMIM5, AGT, MIS18BP1, SLC2A11, BOP1, PRG4, NKX2-3, FLACC1, WIPI2, SLC29A2, ULBP1, OR4D1, SLC23A3, RPN2, GART, VCAN, KHK, CCDC158, OBSCN, PCNX2, WHRN, LRRC58, KIF18B, RBM4, SMIM3, CCDC163, LRP1B, PHKA2, COL4A2, MFSD12, PHF23, BRD8, DPP8, PREX2, HSH2D, SNX29, ARHGAP30, ZNF704, RFXANK, IMPG2, ODAD3, MXD4, VWA3B, FCAMR, TAMM41, NLGN2, RNF215, OR6Q1, DENND4C, PSMD5, SETDB2, MCPH1, TFPT, FBXL13, DDX24, CASQ2, FES, FAM47E, SASH3, FBXW8, KNL1, CELSR3, SLC26A9, ACSS1, SLC5A5, OTOG, HECTD3, SMG6, FAU, NMUR1, ATP8B1, ZNF683, IRGQ, DEFB119, CA11, TOP3A, PCDHGA8, TESK2, LRRC14, COX6B2, FNIP1, DNAH9, EXPH5, LAMA3, MCRS1, UBE2J2, TPR, ACYP2, ZNF687, TIMM9, OGG1, NCOA6, MDN1, CD101, SPAG17, ZNF750, TRIM59, TOE1, ZHX3, TEX2, LRRK1, FCER1A, FGG, DNAJB12, AMBRA1, PA2G4, THSD7A, ATP13A3, MYO9A, OXGR1, HYAL4, BORCS8-MEF2B, CCDC88B, NME9, TMEM156, UAP1L1, CALML6, BATF2, MROH5, BORCS8, CDKL2, FDXR, ITIH6, LRRC42, EFCAB5, MTX2, NFASC, PHPT1, SMG1, PODNL1, SANBR, ELF4, ADGRA2, OR1J4, USP19, BMP2K, PCDHGC5, PPRC1, SEMA4B, NAPEPLD, PSMD9, FEZ1, EXOSC10, CFAP157, CCDC186, LRRC24, CTTNBP2, R3HCC1L, SNAP29, PTPRCAP, TMOD4, TOP1MT, CRISPLD2, ACVR1C, SVOPL, ABCA4, ADAM28, COL10A1, PLEKHG6, CIMAP1D, IL24, ZNF398, BPIFB4, PYROXD2, PRB4, PTCD1, ZCCHC13, SFXN2, PRRC2A, FGF7, C12orf60, C12orf56, KLC1, PCNX4, FANCM, ZNF646, XIRP2, AKAP4, TNIP1, CRB1, PIMREG, EML5, CDC14A, ZNF135, PATE4, ARHGAP4, MCC, CRYBG2, FRY, PPP1R12C, PSMD1, CATSPER3, GTF3C5, PARD3B, COL27A1, FBN2, CCDC24, FPGT-TNNI3K, MYO1D, SOX12, CFH, ABCC12, BPGM, RNF208, CSRNP2, KCNRG, SH3D19, C1orf141, LAMA5, CMTM2, FAM47E-STBD1, ABCG8, RTN4, GDPGP1, PHF20L1, INO80B, SLC26A7, TNS3, FUZ, ERICH1, C1orf226, RPL14, ABHD1, SMCR8, C6orf47, USP34, KRT23, UROD, SHROOM4, CARD10, ADAMTS8, B4GALNT2, MROH2A, WDR81, DCLRE1A, ORMDL2, CUZD1, MFHAS1, LRRC4B, HMCN2, AKAP1, PEX11G, IQCN, KREMEN1, PFKP, CILP, PADI2, KLHDC4, CCS, SMC6, GORASP1, SLC9D1, SRPK3, NSDHL, OR10R2, ABCA7, PUS3, TMEM208, NFKBIB, PRUNE2, RAB11FIP1, TRPV4, PDHX, NBEAL1, NDUFS6, ALKAL1, STAU2, DCTN2, LRRC18, ZNF660, DNAJC14, OR14C36, SFPQ, ALDH3B2, KIF4B, CYLC1, DDX49, LAMC2, RNF133, PTPRZ1, GDPD5, FRMPD1, DIS3L, HSF1, CSNK2B, NOS1AP, OR9Q1, TGIF1, EVPL, MEPCE, LYSMD1, NFATC3, ATP5F1E, RPS6KB2, ELSPBP1, LCN12, ERI2, EGR4, CAMTA1, RELN, ICE2, ATP8B4, TTC16, COL23A1, CAPG, COL21A1, NACA, ZC3H3, CCP110, ITGB2, GBP6, PDE1C, CISD3, GRM7, NEK6, PSMB10, BCAT1, ATP10D, SLC12A7, SPTAN1, KANK3, ENDOV, VPS26B, PHKG2, WRN, B4GALT2, SLC44A3, ANGPTL8, SPRED3, HRNR, NIPAL1, PRCD, RSRP1, TUBB1, HEPHL1, GSDMC, CIPC, BRD10, SLC9C2, NOXA1, AKAP6, CLCN5, PHACTR4, SLC22A1, AASS, ATOH1, CRYBA4, C16orf86, ELAPOR1, ZFHX4, BTNL3, STRN3, ABTB2, ANKRD31, GMPR2, SYNE2, SEMG1, MOCOS, CASKIN2, ZNF436, MUTYH, SEC22A, VKORC1, HAUS2, SLC35E1, UGT1A7, FHOD1, PIGQ, PLA2G15, C1R, SLCO4A1, SLC26A5, PLCL1, PDIA5, C10orf62, PPP4R4, KLHL33, DRC12, CPSF4, HARS2, PCF11, DPP9, USP25, RGS9, ATIC, FAT3, MGP, UHRF1, GABRG3, ASMTL, SPACA1, BPIFA3, APMAP, CATSPERZ, PCBD2, NMRK1, VPS4A, TMEM179, SCPEP1, CDKL1, SDK1, XYLB, TMEM43, AKNAD1, CNNM2, TIMM10B, PCDHGA11, SMARCD1, TMTC4, CDK5RAP1, COL15A1, FREM1, PC, ARHGEF2, TRPV5, MICAL3, CC2D1B, PLXNB3, HABP2, MORC4, RLF, THADA, SAXO5, KIF26B, PCDHGB3, CFAP74, ABCC1, COL28A1, ARMC6, GIPR, NEXMIF, DOCK8, TCHHL1, OPA3, SLC26A3, BLTP3A, CES5A, PSAP, CFAP95, TEX264, TAS2R9, COBLL1, GABRB3, PIK3CD, HBE1, OR52B6, DECR2, NOTCH1, REEP6, CFTR, MYLK4, ZNF347, ZNF630, PITRM1, TPM2, KMT5C, NAGLU, SBNO2, MRPL49, NWD1, PCBP3, CLN6, ALDH16A1, IGSF22, ENTPD8, TAF1C, ABL1, INSYN2B, RBP5, NCOR1, DEAF1, TKTL1, TAF7L, PLG, HINT2, ZKSCAN5, PRPF40B, FABP12, MAGED1, TRIM5, SART1, THRAP3, TM7SF2, CDK3, SHANK2, AJM1, SYNM, C2CD4D, ERBB3, SH3BGR, KRTAP10-10, ZAN, ZNF112, MFGE8, GCC1, LRRIQ3, KDM8, EPS8L1, NMBR, GLB1L2, SCNM1, HLA-DRB5, OR13C4, GHDC, GFRA2, PER3, IPO5, C3orf62, CIT, TMEM81, NLRX1, FDXACB1, PDHA2, TEC, NUP85, ATP2C2, TTC23, SCUBE1, COQ8A, FAM110A, KANSL1, FREM3, SEMG2, WDPCP, ACAD8, FAM174B, TFF3, HOMER3, PLD2, RNF224, WDR87, RUSF1, SLC26A6, NTN3, NUP210L, PIH1D2, SARM1, ASPM, RORC, TAB1, DKK4, ANOS1, MOGS, UGT1A6, CACNA1S, CEACAM7, MYPOP, PHF11, ZNF283, RBBP5, CCER2, FAM174C, L3MBTL2, GSK3A, ATXN7L2, C11orf86, EML2, PPP1R35, ADAMDEC1, ZC3H6, MAGT1, ARRB1, SFXN4, ALAS2, PEAK1, WFS1, PLEKHH2, ZFP28, MYO15B, CEMP1, GPRC5B, COL18A1, APEX2, TMEM80, WDR97, ZNF428, ITGA10, STX16, USPL1, ADAM18, TMEM86A, FBLN2, RBM12B, JPH3, CAVIN3, IL17RE, TCAP, TMEM120B, DFFA, FAM186B, LIMCH1, ZNF280C, VPS72, MUC17, KLLN, CELA2B, PRSS53, PLA2G4B, TEKT5, WDR43, CLSTN2, ZNF229, MALRD1, COQ2, RHOF, SYTL3, OR1I1, TMEM40, NOTCH2, ADAM7, TTLL6, CHI3L2, WDR93, SPTBN2, UFL1, ESRRA, NDST2, MTHFD1L, DNAH1, SKOR1, TOM1, PPP1R17, RTN4RL1, NSUN3, LOXL3, TRIM47, SLC23A1, ADGRG4, NINL, FCMR, COG4, CARM1, CGREF1, ZC3H13, TCTN1, CFAP119, MTUS1, CERS4, FAM221B, USP35, SERPIND1, INSC, NSD2, GREB1, SPEM2, RECQL5, TIGD7, KNTC1, BANK1, EFEMP2, PERM1, SCARA5, NUP155, RPS11, LMNTD2, CALD1, CELA2A, UBR2, SLC5A2, LRP11, ACTL10, MYH10, CPNE1, ZNF594, PCBP4, KLHL35, GALNT6, ZBED8, MORN4, SERPINB10, RUBCNL, PLCG1, EGFLAM, THSD1, RC3H2, ALPK1, TRIM65, ACAD10, RXFP3, TMEM233, BDNF, S1PR5, EPHA2, MOB3B, CEP57L1, OR1A2, TPO, PALLD, FOXO4, MIEF1, ATRIP, DCHS2, MYO10, DOCK4, NYAP1, TAS2R14, SIRT5, NPHP4, ITK, ZBTB7C, ETS2, ITGA7, SV2C, E2F4, MZB1, TEKT2, ANKRD34C, ZFHX2, PINLYP, NEB, SPATA3, PYCR1, TECTA, ST3GAL3, CD244, TAS2R40, CAPN14, TNFRSF4, ABAT, SAXO4, NOS2, UQCC3, FAM217A, MAP4, TTF1, TEX28, OR2J2, CALCOCO2, RCBTB1, SNTA1, NGEF, ARHGEF39, JOSD2, SH3BP1, WDR27, ZNF83, MAGI1, PRR30, OARD1, NOL7, CIRBP, UNC5CL, PIGX, EIF2AK4, EXOC3L1, CDCA2, PCDHGB7, PCDH8, C1orf87, ADGRE3, C19orf44, NKAPD1, G6PD, BEND2, TEKTIP1, MUC16, TJP1, NEMF, KL, DSG2, SNX15, ASPDH, CIROZ, CLSTN3, LY9, KIF7, ZSCAN1, ARMC5, NHLRC2, PSD2, GPANK1, TMEM71, PCCB, TOPBP1, COL8A2, LDHD, SH3PXD2B, TRAPPC5, TPPP3, PAX8, HOOK2, BICC1, CDKN1C, AARD, UNC13B, IGSF10, PDF, ASB16, MOB3A, ADGRL1, ABCA5, ZBED11, NCAN, LRGUK, CFL1, OR4L1, PCDHGA6, OTOF, HUS1, CD1D, HIRIP3, KRTAP19-5, TRIM27, SYNE1, ALG6, MYO18B, N4BP2, CYSRT1, HARS1, CCDC97, IL38, LYRM7, TBCD, BRS3, NDC80, CCNP, CPQ, ZP4, GPR55, PI4KA, EPPK1, MEF2B, UNC80, ZC3H11D, SEMA3A, LMOD3, SLC9A5, CORO1B, THBS1, DEMA1, TSSK1B, SNAPC4, TNFRSF1A, AKAP14, MAP7D3, SPTBN5, DNAI2, USP31, PRP4K, MATCAP1, ZNF471, TRIM13, ITGB8, CRIM1, SGSH, GBP5, TMEM232, NAA25, SIK1, HNF4A, PCDHGA4, GARIN3, TMEM221, GRM2, SPMIP2, OR2T11, MUC6, RETREG2, LAMC3, RPTN, NECTIN3, PCDHGC4, GRSF1, TMUB1, TUBB4B, PANK4, VEGFB, KNOP1, RNF40, DHX37, NIBAN2, GCNT4, RALGAPA2, DSG3, UGT1A5, MNMIP1, LEKR1, MUC12, KRTAP19-4, RBM46, CD300LF, PCDHGB2, NASP, TGM6, MTSS2, FCRL1, CCDC62, TMEM94, GGA2, UGT1A9, ARMCX6, MLLT6, KCNJ8, UPP2, PCDHGB1, TRPM5, ATP6V0B, PPM1A, PIGL, FAM53A, LRRC61, SPEG, ZBED6, FNDC1, FSD1L, GNAS, NCBP2L, MMACHC, SRRM5, TEX15, UNK, TEFM, PCDHGA5, CENPT, AVL9, ATP5MF-PTCD1, CCDC149, DCBLD2, IRAK2, MTHFD2L, MVB12A, ZNF546, LYPD8, LYPD5, FBLIM1, DENND1A, PCDHGA1, PGLYRP3, SKAP2, RBM23, ERICH6, CAMK1, CRYGN, MRNIP, E2F8, RAB37, RTL9, MORN1, UACA, SPPL2C, WBP1, FAM193A, CDKL3, PLEC, GINM1, SCRIB, CRADD, IGFN1, NPR3, LLGL1, YARS2, RHD, PSMD8, OR6P1, SLX9, CES3, RARRES1, ZNF263, MYO1A, CREBBP, VPS13C, TSNAXIP1, ATXN3L, ARID4A, OR51B4, ZBTB11, RPH3A, LYNX1, SLC5A11, PCDHGB6, SERPINB11, GOLGA7B, C2orf69, P3H1, PCDHGA2, IL23R, SS18L1, ATRNL1, BKGD, ARHGAP39, BTC, UTP3, BTNL9, CNPY3, TXNDC11, HTR3E, DDI2, USF1, ZNF521, ENTPD4, TXLNB, NPSR1, ZNF638, CFAP92, TMEM168, ALAS1, SLC3A1, NCF4, KALRN, GALNT10, SULT1B1, ZNF497, P2RY10, SNX13, LONRF2, MAPKBP1, TG, ADPRS, RNF19B, SUPT6H, NOP14, F2RL3, WNK1, UTS2, MXRA5, ARAP1, FLT3LG, CORO7-PAM16, TMPRSS2, TTC19, ANKRD24, FCSK, REPS1, PCSK4, DCTN4, ZNF16, TBC1D19, KIAA0586, RBL2, FABP4, MAGEC3, TRAFD1, USP43, NRK, MMP26, OR1G1, INO80E, SPATA6L, SLC30A2, TF, AP5B1, SH2D4A, VMAC, ECE2, CSTL1, POLN, CASP12, DAW1, RP1L1, TGM5, C1QTNF12, SON, TBC1D24, CCDC40, PLCXD1, ALDH3A2, NHLRC4, BNC1, TNNI3K, DISC1, SNN, KIAA0930, KCNMB1, SUGP2, LYST, COX7B, MFAP4, HCN4, OR4K2, TSGA10IP, MACROH2A1, SLC2A7, PSMB4, ITGAM, LRRC71, UGT1A4, DNAJC4, ZNF197, TEKTL1, SLC25A45, TATDN2, KIFC2, RECQL4, POMGNT2, XRCC1, ZNHIT2, ATRX, STARD10, AKAP3, POLI, PITPNM3, CSNK1G2, KCTD18, SPI1, UPK3A, ITPRID1, PTPN13, VWDE, JUND, STARD3, KPNA5, RTF2, DRD4, PKD1L1, ARHGEF18, PCDHGA7, TAS2R8, SAC3D1, TAF1D, SGMS1, OR2J1, COCH, PCDHGA12, ZZEF1, HRC, SPRTN, CNST, ENKD1, SSUH2, DONSON, RFX8, CDH16, AMDHD2, CCNB3, NT5C1B, HEPACAM2, ADGRV1, DENND1B, GPAM, TNS1, ZNF620, CHCHD3, ZNF559-ZNF177, FSTL1, CIBAR1, CIMAP2, WIZ, UVRAG, HSD17B13, SYNE4, GRIN2C, ELMO2, KCNH3, TMEM220, PKHD1, SLC68A1, SYT6, OOSP2, ZNF668, BRD3, FRAS1, NECAB3, DNAJC28, IFNK, MPP1, PLCH2, ADGRF1, ARHGEF11, USP28, SPMIP4, HSPB6, FAM149A, TAS2R30, C14orf180, MXRA7, SLC38A6, CHL1, FAM171A1, CCL26, OR6N1, CDHR2, OSCAR, ATXN1, MESP1, OPA1, EEA1, GAB2, LTBP2, RGSL1, SHC2, DNAJC22, DNAH11, ARFIP2, SDF4, C8orf82, SLC35E2B, SHROOM2, RSPH6A, OR52J3, LLGL2, ZDBF2, UGT1A10, SRR, ART3, TPRA1, CCDC85C, LPIN3, CEP128, OR6V1, KRT31, ADGRE2, ACTN3, HIF1A, RBBP8NL, DNAH5, SH3RF3, HYLS1, TMUB2, HRH4, CEP295, MORC1, RPL13A, FAM227B, MPHOSPH9, HVCN1, SYVN1, GLI4, GGA3, RREB1, SARS2, ADRA2C, BST1, MAN1B1, NDUFA3, ELMOD1, FAM222B, CYB561D1, ADGRD2, CACNA1D, GPR156, CHCHD4, ATXN7L3, PODXL, PAQR3, NRAP, TTC21A, RAVER2, RBFA, ISLR2, AMER2, ANTXR2, TPBGL, PGBD3, CYGB, TINF2, AUP1, PHF20, GPKOW, TBC1D9B, SLC34A3, RASGRP2, NTF3, USP4, APLP2, PIEZO2, STIM1, SPTA1, PTRH1, MAP3K8, COG8, IQCK, DNAAF1, CDH23, TOGARAM2, LAX1, ADPRM, CHADL, ZC3H4, SAXO6, IDO1, VTN, SLC22A14, OR1N1, KIF15, MAP2, ICAM3, THAP1, TMEM52, PARD6A, LETMD1, EXD3, RNF26, TFEC, PRKCSH, CSGALNACT1, DHODH, KSR1, PTCRA, PCDHGB4, FAM185A, ARHGEF25, PLIN4, SLC9B2, ENTREP2, SIRT2, SLF1, KIF19, ATM, ANKRD65, CCDC183, POLB, PRRT4, TEX14, CYB5R2, C20orf144, METTL4, PTEN, SPG11, CSKMT, CIB1, CIMIP2A, BNC2, C2orf81, SPEM1, ZFTRAF1, C1RL, USP20, ZC3H11A, MAMDC4, PROSER3, PASD1, TGM7, AMPD2, GRIK5, MEPE, CXorf65, FBP1, AP2A1, TMC4, CADPS2, CRB2, CFLAR, CERKL, PXDNL, PLEKHA5, CPAMD8, FPGT, A1BG, ZNF257, FAM228B, EEF1D, EOGT, PKD1L2, SARNP, TAOK2, LIMK1, DOCK6, CNGA1, RTP1, PSKH1, IZUMO4, PRDM14, NT5DC1, KIRREL3
Column: aaw7908_Table_S2A_to_S2N.xls-S2A-Unnamed_3
Caption: Table S2A

Genes (603): TP53INP2, MYL12A, GPR171, SPANXN4, NDUFS8, ETV3L, TSSK3, EXOSC3, MRGPRX2, MANBAL, TAFA3, VAMP3, G6PC1, ATP1A3, PEG10, HSBP1L1, GFUS, KLHDC4, CLEC12B, GABARAPL2, ALKAL2, AIRE, TUBB2B, ATP6AP1, CRYAB, ADAMDEC1, INCA1, ZMYND19, DHPS, C19orf81, KRT33B, CEP57L1, BARHL1, TMEM273, PIRT, MYO19, SLC49A3, DBP, RPL3, KLK13, UTP11, IL12B, KLF15, KLK11, PRR27, CIP2A, DHX58, GTF3C5, ABHD1, GBP2, LTB4R, DUSP15, FIBCD1, RNPS1, TNFSF18, CHADL, CCNQ, F2RL2, SYS1, NOXA1, PHIP, MTERF3, PIK3R2, PRXL2C, CBARP, TRIB3, ZNF428, TRIP10, GPANK1, SULT4A1, ARL14EPL, ZFHX3, PYROXD2, TNFAIP1, VTN, MICAL1, SOHLH1, HNRNPLL, NECAB3, HSPA2, NLRX1, CIDEB, EMC10, NOP56, SLC25A41, SLC30A2, SLC34A3, SMIM23, PSCA, VMAC, PER3, EPX, FLII, SLC6A14, ECRG4, NDUFB4, BCKDHB, ICAM3, THYN1, NOP14, TP53AIP1, CBX2, ATP8B2, SPINK14, BEST2, ZNF572, PPP1R1B, C1QTNF6, RGS16, RAD51AP2, TRIM7, ACAD8, PLCG1, CD53, TFG, DNMT3L, NANOS3, SART3, METTL27, GPR108, NRBP2, CCK, ROGDI, IDH3B, XRCC3, NMUR1, NFRKB, STMN1, MIDN, SLC2A5, GPS1, RABGGTA, ZNF24, CHRAC1, GRIN2C, CPA1, FKBP4, ENTPD8, MXRA8, NAXD, TMEM220, RP1, ANGPTL6, CD69, ENGASE, AMDHD2, NFKBIB, MYL2, PLEKHG7, C3orf18, CIBAR2, FAM89A, KAZALD1, TIGD7, ELOB, GATD1, GPR142, FBXW2, PIGT, IFI16, KLK9, PRSS56, TONSL, CD151, GPR17, TBXT, ALX3, RNF44, ITGB4, SECTM1, FDXR, CHRND, RNF222, ZNF501, ZNF502, PELI3, ZFP28, PWWP2B, SLC25A45, GBP7, ENPP7, GPRC5D, RAB35, DNAJC22, SPIB, SMIM9, SLC35F6, TMX1, THAP3, MYL12B, CSNK2B, STATH, AP2M1, DVL2, NOP2, CEP41, TIMM17A, NEUROD1, H2BC5, PROK1, MYLK2, CALM1, HIP1R, SLC25A51, CHAMP1, MUTYH, KLK3, ITM2C, RBP3, MAN1B1, HLA-DRB1, ING1, FOSB, MEPE, ACTG1, SUN3, ATG4D, SIGLEC15, SNN, P3H1, SAXO4, HMGN1, HIF1A, ZNF419, FNDC8, RBPJL, ZNF683, MEX3D, ZNF446, MXRA7, MMP17, CRACR2B, SHFL, GDI1, CNP, MPO, TAC4, HLA-DQB1, NMS, KLF4, BOD1, CYLC1, DAZAP1, ZG16B, PFKL, INTS11, GDPGP1, PRKAB1, KLHL35, ZNF692, GMPPB, EPOR, CHST10, TMIGD1, SPDYE4, KCNK15, MAGOHB, C10orf71, FLT3LG, CSN2, YIPF2, PRPF38B, IRAK1BP1, SNAI3, PKDCC, SCML1, SDF4, COL10A1, NHLH2, AGT, EMC2, PTGS2, ECI2, CBX4, TSEN15, GARIN5B, KHSRP, CHRNE, GCSH, C1orf226, ASGR1, KRT15, ATMIN, FAABTP, PHF20L1, SFT2D1, SSTR1, SAP30BP, FABP12, LLGL1, JOSD2, MRPS25, IL18BP, KCNA4, TFAM, PTGES2, TAGAP, CBX6, NCF4, KCNK4, SLC67A1, CENPM, MORN4, UBALD1, P2RY2, ACAP3, ZC2HC1C, MCM5, ASB12, FSCN2, CRIP2, SHOX2, ZNF660, MAMDC4, TAF10, MPND, CDT1, DEFB116, CLN8, MRPL49, TMEM129, DEFB1, ARHGEF15, ANKRD2, TUBB1, LRRC42, LUM, ADAM7, SSTR3, PLCD1, PERM1, ABCG4, NSDHL, ENTPD2, ATXN7L3, CSRP2, POLDIP2, SKOR1, TEKTL1, KCNK18, DOK1, AMIGO3, SHARPIN, SLITRK6, SIK1, YJU2, COL6A1, SACK1A, CD81, DMWD, PHB2, FAM186B, DUT, ERCC2, KMT5C, FCRL4, INPP5E, SMIM43, RWDD3, ADPRM, VAPA, EXTL1, CDV3, SYT8, CDK5RAP3, MRPS33, CRELD2, CCT5, ESRRA, SRXN1, MED31, GSDMD, MAPK15, EOMES, B4GALNT1, KAT2A, SNAPC3, CEP19, CXCL14, DHRS2, MNDA, NHERF2, ID2, ZNF57, DMRT3, HLA-DRB5, STX19, PI16, NAGPA, WDR24, CEL, SCO1, CNTN2, ZIK1, TMEM80, OSR1, ZDHHC17, YTHDC1, PSMG1, FASTKD3, OXGR1, CSDC2, NOTUM, PNLIP, CHRNG, SETMAR, GSE1, DMAC2, OR2H1, ARL6IP1, RPS19, MYH7B, KLK14, AARD, BHLHE40, PAGE3, ANKRD46, ARMC5, E2F6, ZNF134, MLST8, ERVFRD-1, GINS2, MATN1, PIGG, RANBP3, LTB4R2, JMJD6, NSUN3, RRP1, TEX2, GPR153, OPRK1, SCNM1, SLC38A12, NAGA, MYH3, DMRTA2, HEMK1, HCCS, NDUFV1, ARHGEF25, ALDH1B1, PTPN6, ZNHIT3, GJA5, PACSIN3, RPL37, LRP10, CHRNB2, LMNB2, DCTN4, ADD1, ATP6V0C, PDGFB, DMPK, BMI1, KIAA1143, DCN, H1-8, LCN12, MED10, CD207, POSTN, TNFAIP2, SMC4, GIT1, IHH, METTL23, TMPRSS9, TAF1C, ATG16L2, GAA, SOX11, UAP1L1, SLC66A2, IGSF22, PYCR3, PIANP, ODAM, RHOU, CDC27, GRPEL1, THY1, RESP18, KAT8, JPH4, ZP4, RBCK1, TRIM59, C14orf93, ZC3H12A, PDZK1IP1, CA11, KCNG2, PDIK1L, RNF166, IQCN, PLEKHN1, ZNF497, TMBIM1, COL18A1, IGFBP5, PEAK3, POLR2L, HOXA6, GLI4, ENO2, ZNF460, TP53I13, APCDD1, RAB26, EEF2, MROH6, METRNL, PLK5, NDUFA11, CPNE7, BSDC1, SH3GL1, ANAPC15, NAMPT, APC2, IDH2, SMIM22, ENC1, CYP11B1, PTGDS, CLXN, CST7, EFCC1, NAT9, AMBN, CLDN19, SGSH, LSM7, MXD4, CTU2, SNRPG, MTCH2, PRR29, SMIM5, RPTN, TRPV6, PARD6B, MOCS2, ANKRD34C, TRPM5, SVIP, TH, TSPAN4, DOLPP1, RGS11, ZNF384, KLK5, ABCF3, FHL3, MAP1LC3A, ZNF324, EXOSC8, CENPW, KRT222, HSD17B13, FICD, ZBTB49, TCIRG1, HRH2, B4GALT2, TRPC4AP, SLC25A22, PSIP1, ZNF470, ZFP41, GPR22, CCS, HSF1, DSG3, SFTPB, HNRNPA2B1, GORASP1, N4BP3, BTC, VOPP1, SYVN1, PRSS36, PSTPIP1, WDR90, TRMT61A, CYB5R2, APMAP, TRIM21, TNNT3, UNC119, PGF, KLC3, TTF1, NES, SYT6, ZBTB24, IDI1, ZNF205, FAM50A, SLC45A3
Column: aaw7908_Table_S2A_to_S2N.xls-S2A-Unnamed_4
Caption: Table S2A

Genes (331): EDEM3, RREB1, RNH1, FBXL13, C12orf60, RGS20, FEM1B, AP5Z1, PHLPP1, SUGP1, CENPP, PMEPA1, CHCHD6, MRPS27, HSPBAP1, RAPGEF3, PKN2, CYP26A1, COL12A1, CCR6, MARCHF3, DLC1, WDFY2, RNF126, BROX, TSSC4, PLEKHG5, GSDME, LAMB3, IDO1, POLR1A, TRAP1, FBXW7, WWC2, SPOPL, MTMR11, MRPL13, MCRIP2, NECTIN1, SOCS5, SLC48A1, PRPF18, DAAM1, TNRC6C, INTS12, RNF13, FANCC, LEPROTL1, ZBTB34, ANKS1B, PAPPA, ENAH, TTI1, KIFAP3, EDAR, INPP5A, CKAP2L, TAF1B, SFRP1, NUP214, SCYL3, USF3, THSD1, SLC2A7, KYAT1, THSD7B, SPATA13, BMP5, DECR2, BRD2, KTN1, NTF3, COL20A1, SLC6A6, CUZD1, NR1H2, PCNX2, PRR29, BCAR1, ADAP1, ABHD14A, EFEMP1, SEC24D, AMPH, SWT1, TBC1D23, ARFGAP1, OXNAD1, HLA-DMA, NME4, DPYSL3, C4orf33, XXYLT1, VPS13D, KIF17, CDC73, FOS, IRAK2, ABHD14B, ASAP1, KIF15, LRRC2, EDRF1, SLC1A1, AKAP10, ANKUB1, HLA-DMB, TMPRSS7, TXNRD2, RAP2A, RAB7A, GPR141, ERBIN, FAM177B, CNOT4, MED26, ELOA, LRRFIP1, PPP1R21, PTPN14, KAZN, PFKFB3, RRBP1, RB1CC1, POU2AF1, PODN, MGP, RHPN1, HNRNPA3, WDR27, TRPM5, VPS53, ICAM2, ANTXR1, LRFN2, NT5DC4, TM4SF4, ST6GAL1, MACROD2, USP20, MTHFD1L, HACD2, RHBDD3, PXDC1, SASH1, DCTN6, MAU2, MYL4, USP54, AIDA, FOXH1, NCALD, DYRK1A, HSD17B2, FAM185A, RIC3, RASEF, CCDC158, RCVRN, REXO4, STAC, HNF1B, COA1, LAYN, ABHD14A-ACY1, IFT57, MARCHF10, CRACDL, DENND2B, PALMD, KCNV2, NFKBID, COLGALT2, TBX1, FAM117A, C11orf96, SLC16A1, MMP24, FGF12, TRPM4, C2CD3, PALLD, CBFA2T3, TRIM71, MACC1, UQCRH, TGIF2-RAB5IF, RXRG, SCLT1, BAZ2B, CYTIP, TMEM237, EPDR1, NRIP1, TGM4, CNOT10, PBX3, NHLRC2, AIG1, METTL9, KLHL31, CAMK2D, FERMT2, PRDM2, TNFRSF1B, PITPNA, UVRAG, DDX60L, CYRIB, FAM24B, NFATC1, PSD3, CFAP58, DNASE1, STKLD1, UPF2, SPDL1, MUC5B, CDPF1, TBXAS1, PABPN1L, ZDHHC8, PTEN, SUN1, WDR3, FRMD4A, CD81, LAT2, TRERF1, SH3BP1, SUSD4, MAT2B, SLCO3A1, RAB3B, ZFP64, RPRD1B, BRAF, MRPS12, MAD1L1, TRNT1, AOPEP, EPB41L4B, GET4, FSIP1, GMPR2, CCDC33, ACY1, HADHB, POLD1, CD1C, SRFBP1, ALDH4A1, IGFBP2, TMEM117, SMTN, FRMD3, SAXO6, NDUFA1, RGS6, MKNK1, ACSL4, CHD3, TIFA, TYROBP, SF3B4, CHRNB3, KHDRBS1, WDR7, RGS3, MBOAT1, SRPK2, MANBA, BIRC2, SLA2, VSNL1, ZNF516, TCF7L1, PHKB, COX19, COQ8A, RNF38, LRRC23, DCAF8, RFX2, CORO2B, PRDM12, CSMD2, ENOX2, UBE2H, ANAPC10, AMMECR1, VASH2, NCMAP, TRAPPC2L, PTDSS2, TTBK2, IGF2R, SLC6A15, ARSJ, ABLIM3, LMF1, DOCK11, SLX9, ANO3, PJA2, PPP1R16A, ELF1, GFPT2, ASCC3, ZNF367, FAF2, DUT, MINDY3, ABRAXAS1, MOGAT1, IFT38, TGFB2, IKZF3, HERC5, RLF, KCNQ5, COL10A1, HCST, RAB28, DYNC1H1, DST, ALPK1, TGFBR2, TDRD7, GLRA1, NLK
Column: aaw7908_Table_S2A_to_S2N.xls-S2A-Unnamed_6
Caption: Table S2A

Genes (315): PARM1, CTNNA3, FIRRM, POLA1, DOP1A, FSIP1, RALYL, GUCY2F, TNFAIP8, PTEN, SYT12, NADK2, CERS6, JADE3, LEUTX, WDR49, OSBPL9, ERBIN, STARD6, KCNQ5, REXO4, SPOPL, GOPC, PDZRN4, B3GNT5, DNAAF11, MRAP2, AJAP1, RUNX2, DUT, UBR2, PFKFB1, SESN1, C12orf60, TAS2R1, CFAP46, CCR6, INTS12, IFT38, TRPC5, SLA2, ANKMY1, HMGN5, RADIL, TDRD5, JCHAIN, MEGF10, CDC73, EXOC6, NLK, LRRC2, MACC1, LMBR1, KLHL6, DCAF8, SPNS3, TGIF2-RAB5IF, TMEM179, ACAD10, IKZF3, WNK3, RIF1, ZNF236, PALMD, TRDN, WWC2, ARHGEF9, ARHGEF38, NECTIN1, EPB42, TBC1D24, NR1H2, PKN2, SEZ6L, DENND2B, HSD17B4, SLC9A1, CHST11, FBXW7, AHR, COL20A1, KAZN, COQ8A, IGF2R, SRPK2, BCR, LMNTD1, SLC35F4, NCMAP, NCALD, TSHZ1, USP26, EDEM3, DIAPH2, SLC6A15, PAPPA, MSH6, IDO1, WDR93, NFATC1, SCO1, SLC16A1, IFT57, AGBL1, SIRPD, GPR153, RASEF, RIMKLB, DPYSL3, ARHGAP5, LTBP1, ASCC3, MYH13, RBM14-RBM4, CNOT10, EDAR, ZNF516, THSD1, SLIT3, RBMS3, CNOT4, RAB28, TMEM237, IRAK2, FAM107B, RNF13, GBP7, AGO3, RAE1, RNPEPL1, UBE2H, SWT1, TLL1, FGF13, WWTR1, PHACTR3, FRMD8, DYRK4, MTAP, NUP214, INTS6, LDHB, FGD5, ZNF420, BIRC6, USP54, VPS13D, NRXN3, SLC4A10, EMCN, PTPN11, MUC19, IFT43, MAD1L1, TUB, FMN1, BEND2, SFRP1, USH2A, KCNQ3, LMF1, LAT2, MYL4, LGSN, TRIQK, ANTXR1, TMEM108, STOX2, ILRUN, CHCHD6, ARHGAP19, ANKUB1, SPINK5, PDE1A, LHFPL3, TMPRSS7, TMEM117, PHKB, LRRC1, GCNT2, COL24A1, PSD3, SLX9, RFX1, ENAM, MANBA, KAT7, OSBPL10, MED26, NTRK2, MMP26, RPS6KA6, ADGRL4, TDRD9, CBFA2T3, SCML4, CD81, UPF2, ACSBG2, ENOX2, ACSL4, POLD1, KTN1, RLF, SPATA6, CSMD2, MARCHF3, RAD54L, ADRA1B, PTPRN2, ITFG1, LINGO2, ADAMDEC1, RIC3, RBM4, FANCA, CCDC158, ENAH, RPRD1B, GPATCH2L, ARSJ, GLI3, SRRM4, AMMECR1, FAF2, LRRFIP1, ACAD8, UNC79, EDA2R, TGM4, ARHGEF6, FAM117A, ADCY9, POMGNT1, TBXAS1, AMPH, TXNRD2, DST, KCNT2, NPNT, RFX2, WDR3, GPNMB, TGIF2, SRFBP1, CCN6, PTPN3, NELL1, TRPC7, ACOXL, KIFAP3, HDAC4, PACSIN1, EPPIN, TRPM4, F8, PCNX2, VIPR2, GSTCD, NALCN, VSNL1, IL7, TCF7L1, RAP1B, CUZD1, B3GALT1, CORO2B, PRPF18, PHLPP1, SACK1F, GBP4, SACK1A, UNC5D, ANO3, PRDM2, CFAP54, HPGDS, GABBR2, OXNAD1, TENM3, RIMBP2, MKNK1, DDR2, SHOC2, FBXO11, TCF3, PDZD2, PTPRJ, AHI1, TNIP3, PJA2, CHRNB3, TDRD7, FRMD4A, BCL2L11, INPP5A, SEC24D, STKLD1, IMPG2, ZNF585A, GDAP2, KLHL31, WDR7, CYTIP, ARFGEF3, FANCC, STAC, DCBLD1, MINDY3, CLTCL1, MYO3A, COA1, NSD2, PRKCI, WDR5
Column: aaw7908_Table_S2A_to_S2N.xls-S2A-Unnamed_7
Caption: Table S2A

Paper: PMC6892627 (part 2 of 4)
